Paper: PMC12402982
Source: Rummagene, which extracts columns of genes from supplementary tables. Genes are given as human symbols even where the study used another organism, and not in the table's order.

Column: oeaf068_supplementary_data.docx-0-Primer
Genes (14): BMP2, CCL2, CXCL2, CXCL8, G6PD, HK2, ICAM1, IL1B, IL6, NFKB1, OLR1, PFKFB3, PTGS2, RUNX2

Column: oeaf068_supplementary_data.docx-3-Unnamed_0
Genes (30): ANGPTL4, BDNF, CCL11, CCL18, CCL2, CCL5, CCL7, CD14, CRP, CXCL1, CXCL16, CXCL3, CXCL5, CXCL6, ECM1, HGF, IGFBP3, IGFBP6, IL6, LIF, MBL2, MFAP5, MIF, MMP3, PCOLCE, PF4, PPBP, PTX3, TIMP1, TIMP2
